Paper: PMC9124841
Source: Rummagene, which extracts columns of genes from supplementary tables. Genes are given as human symbols even where the study used another organism, and not in the table's order.

Column: Table_2.xlsx-DEGs-Gene_symbol
Caption: Click here for additional data file
Genes (1953): AASS, ABAT, ABCA3, ABCA6, ABCC2, ABCC4, ABCC6, ABCG1, ABHD11, ABLIM3, ACO1, ACOT11, ACOT2, ACSL4, ACSL5, ACTN1, ACTN4, ACVR1, ACVR1B, ACY1, ACYP2, ADAM19, ADAM8, ADCY1, ADCY3, ADCY7, ADD2, ADGRE5, ADGRG2, ADGRL1, ADGRL3, ADM, ADORA2B, ADPRM, ADRA2C, ADRB2, AGA, AGAP1, AGMAT, AGPAT4, AGPS, AGR2, AGT, AHNAK, AHNAK2, AIDA, AK2, AKAP12, AKR1B1, AKR1B10, AKR1C1, AKR1C2, AKR1C3, AKT3, AKTIP, ALDH1A3, ALDH1B1, ALDH2, ALDH3B1, ALDH3B2, ALDH4A1, ALDH5A1, ALDH6A1, ALKBH1, ALMS1, ALOX5AP, ALPP, AMIGO2, AMOTL2, AMPD3, ANGEL1, ANGPT1, ANGPTL4, ANK3, ANKHD1, ANKRD1, ANKRD12, ANOS1, ANPEP, ANTXR1, ANXA1, ANXA11, ANXA3, ANXA6, ANXA8, ANXA9, AOX1, AP1AR, AP1G1, AP1M2, APBB2, APLP1, APOBEC3C, APOBEC3G, APOO, APP, APPBP2, APPL1, AR, ARAP3, AREG, ARFGEF2, ARHGAP22, ARHGAP35, ARHGAP8, ARHGDIB, ARHGEF2, ARHGEF28, ARHGEF3, ARHGEF4, ARHGEF40, ARID4A, ARID5B, ARL14, ARL4D, ARL6IP5, ARMCX3, ARMCX5, ARMCX6, ARPC1B, ARSA, ARSJ, ARTN, ASAP1, ASB1, ASF1A, ASMTL, ASTN2, ATAD2, ATAD2B, ATMIN, ATP10D, ATP2A2, ATP2A3, ATP2B4, ATP2C2, ATP5F1C, ATP6AP2, ATP6V0E2, ATP7B, ATP8A2, ATXN1, ATXN3, ATXN7L3B, AURKA, AUTS2, AVEN, AVL9, AVPI1, AXL, B3GALNT1, B4GALT5, BAG2, BAGE, BAIAP2, BAMBI, BARD1, BATF, BAX, BBLN, BBOF1, BBS1, BBS4, BCAM, BCAP29, BCAS1, BCAS2, BCAS3, BCAS4, BCL2A1, BCL2L1, BCL2L11, BCL3, BCOR, BDKRB1, BDNF, BEGAIN, BEX4, BICC1, BICD2, BIN1, BLM, BLNK, BLTP3B, BLVRB, BMAL1, BMAL2, BMP1, BMP2, BMP4, BMP7, BNC1, BOLA1, BPTF, BRCC3, BRIX1, BRWD1, BSPRY, BTG3, BTN3A2, BTN3A3, BUB1B, C14orf132, C1RL, C1S, C1orf115, C1orf116, C1orf56, C3, C5orf22, CA2, CA5B, CA8, CAB39, CACNA1D, CACNA1H, CACNA2D2, CACNB3, CACNG4, CADM1, CADM3, CALD1, CALM1, CAMTA1, CAND1, CAP2, CAPG, CAPN2, CAPN7, CAPRIN2, CARD10, CARD14, CARS2, CASP1, CASP4, CAST, CAV1, CAV2, CAVIN1, CAVIN2, CAVIN3, CBFA2T3, CBS, CBX5, CBX6, CCDC170, CCDC22, CCDC68, CCDC88A, CCN1, CCN2, CCNA1, CCND3, CCNE2, CCNG2, CCT5, CCZ1, CD14, CD151, CD164, CD44, CD55, CD59, CD68, CD70, CDA, CDC42BPA, CDC42EP3, CDC45, CDC50B, CDCP1, CDH13, CDH2, CDH3, CDH4, CDK18, CDK19, CDK5R1, CDKN1A, CDKN1B, CDKN1C, CDKN2A, CDKN2C, CDT1, CEBPA, CEBPD, CELSR1, CENPQ, CENPU, CEP104, CEP15, CEP192, CEP57, CEP70, CERS6, CES1, CFD, CFH, CFLAR, CHEK2, CHIC2, CHKA, CHPF2, CHRNA5, CHRNA9, CHST2, CHST3, CIDEB, CILK1, CISH, CLCA2, CLCF1, CLCN4, CLDN3, CLDND1, CLEC2B, CLEC7A, CLGN, CLIP4, CLMN, CLN5, CLSTN2, CLTB, CLU, CMAS, CNN2, CNNM4, CNOT3, COBL, COIL, COL13A1, COL4A1, COL4A2, COL4A5, COL4A6, COL6A3, COL7A1, COL8A1, COLGALT1, CORO2B, COTL1, COX20, CPE, CPEB3, CPOX, CPS1, CPT1A, CRABP2, CRBN, CREB5, CRIM1, CRIP2, CRIPT, CRY1, CRYBG2, CRYBG3, CRYL1, CSAD, CSE1L, CSF1, CSF2, CSF3, CSNK2A1, CSRP1, CSRP2, CST6, CSTA, CTNND2, CTPS2, CTSB, CTSC, CTSS, CTSZ, CXCL1, CXCL12, CXCL2, CXCL3, CXCL8, CXCR4, CYB561, CYBRD1, CYLD, CYP1B1, CYP26B1, CYP2B6, CYP2J2, CYP4B1, CYP4F11, CYP4F3, DAB2, DACH1, DAP, DBF4, DBNDD1, DBP, DCAF11, DCAF7, DCBLD2, DCK, DCLRE1C, DCN, DCP2, DCPH1, DCTD, DCUN1D1, DDAH1, DDAH2, DDIT4, DDX17, DDX47, DEGS1, DENND1A, DENND2B, DENND2D, DENND3, DEPP1, DEPTOR, DERA, DESI1, DGKA, DHFR, DHRS11, DHRS3, DHTKD1, DHX40, DICER1, DIDO1, DIP2C, DIPK1A, DIS3, DIXDC1, DKK1, DKK3, DLC1, DLG3, DLX2, DMBT1, DNA2, DNAJB4, DNAJB6, DNAJC22, DNMT3A, DNMT3B, DNPEP, DOCK1, DOCK5, DOP1B, DPM1, DPY19L1, DPYD, DPYSL2, DROSHA, DSC2, DSC3, DSCC1, DSE, DSG2, DSG3, DST, DTNA, DUOX1, DUS4L, DUSP1, DUSP10, DUSP6, DUSP7, DYRK2, DYRK3, DZIP1, E2F1, E2F8, EAPP, ECHDC1, ECM1, ECM2, ECT2, EDNRB, EED, EEF1A2, EEIG1, EFCAB11, EFHD1, EFHD2, EFNA5, EFNB2, EFS, EGFR, EGLN1, EGLN3, EHD2, EHF, EIF2S1, EIF5A, ELAPOR1, ELF5, ELK3, ELL2, ELL3, ELMO3, ELOVL2, ELP4, EMC9, EMP1, EMP2, EMP3, ENG, ENPP1, ENPP4, ENSA, ENTPD4, EOGT, EOLA1, EP300, EPAS1, EPCAM, EPHA2, EPHB2, EPHB3, EPN3, EPPIN, ERAP1, ERBB3, ERBB4, ERC1, EREG, ERI2, ERVMER34-1, ESPL1, ESR1, ESRP1, ETHE1, ETNK2, ETS2, ETV1, ETV4, ETV5, EVC, EVI2A, EVI2B, EVL, EXD2, EXPH5, EXT1, EXT2, EZH2, F10, F2R, F2RL1, F3, F7, F8, FA2H, FABP5, FADS3, FAM110B, FAM117A, FAM168A, FAM171A1, FAM174B, FAM184A, FAM186A, FAM234B, FAM3C, FAM8A1, FANCI, FAP, FARP1, FAS, FASTKD1, FAT1, FAT2, FAT4, FBLN1, FBLN5, FBN1, FBP1, FBXO2, FBXW2, FERMT1, FEZ1, FEZ2, FGD6, FGF12, FGF2, FGF5, FGFBP1, FGFR4, FHL2, FHOD3, FIRRM, FJX1, FKBP11, FKBP14, FKBP1A, FKBP4, FLII, FLNA, FLNB, FLOT1, FLRT2, FLRT3, FN1, FNBP1, FNBP1L, FNDC3B, FOSL1, FOSL2, FOXA1, FOXA2, FOXF2, FOXN3, FOXO1, FOXRED2, FPR1, FRAT1, FRAT2, FSCN1, FST, FSTL1, FSTL3, FURIN, FUT3, FUT8, FUT9, FXN, FXYD5, FYB1, FYN, FZD4, G6PD, GAB2, GABARAPL1, GABRE, GADD45A, GALE, GALNT2, GALNT6, GAN, GAPVD1, GAS1, GAS6, GATA3, GATA6, GBE1, GBP1, GCA, GCAT, GCH1, GDF15, GEMIN2, GET1, GFRA1, GGA2, GGCT, GID8, GINS1, GINS2, GJB3, GJB5, GK, GLE1, GLIPR1, GLRX, GLS, GLUD2, GMCL1, GNA14, GNA15, GNAI1, GNAI2, GNAS, GNG12, GNMT, GNPAT, GNS, GOLGA5, GOLGA8A, GOLPH3, GOLT1B, GP1BB, GPATCH2, GPC1, GPD1L, GPM6B, GPR107, GPR161, GPR87, GPRC5A, GPRC5B, GPX1, GRAMD1C, GRB14, GREB1, GRHL2, GRK5, GRTP1, GSDME, GSE1, GSPT2, GSR, GSTM3, GSTO1, GSTP1, GSTT1, GSTT2, GTF3C4, GUK1, GYG2, H1-0, H1-10, H2AC16, H2AC17, H2AC7, H2AC8, H2AJ, H2AZ2, H2BC12L, H2BC5, H3C1, H4C8, H4C9, HACD3, HBEGF, HDAC9, HEATR1, HEG1, HERC1, HEY2, HGD, HGSNAT, HILPDA, HIP1, HIPK1, HIPK2, HIVEP2, HLA-DQB1, HLA-DRB1, HLTF, HMGA2, HNMT, HNRNPUL1, HOMER3, HOOK1, HOOK2, HOXA1, HOXA10, HOXA5, HOXA9, HOXD1, HPCAL1, HPS5, HPSE, HRH1, HS3ST1, HS3ST3A1, HSD11B1, HSD17B1, HSD17B11, HSD17B2, HSD17B6, HSPA14, HSPG2, HTATSF1, HTRA1, HYI, ICA1, ICAM3, ICE1, ID1, ID2, ID4, IDH2, IDI1, IER5, IFFO1, IFI16, IFIT3, IFNGR1, IFT122, IFT140, IGF2BP2, IGF2BP3, IGF2R, IGFBP1, IGFBP2, IGFBP3, IGFBP4, IGFBP5, IGFBP6, IGFBP7, IGSF3, IKBKE, IL11, IL13RA2, IL15, IL17RB, IL18, IL18R1, IL1A, IL1B, IL1RAP, IL1RN, IL23A, IL24, IL32, IL36G, IL4R, IL6, IL7R, IMPA1, INAVA, INHBA, INHBB, INPP1, IQCK, IQGAP2, IQSEC1, IRF6, IRS1, IRS2, IRX5, ISOC1, ISYNA1, ITGA1, ITGA2, ITGA3, ITGA5, ITGA6, ITGAM, ITGAV, ITGB1BP1, ITGB2, ITGB3, ITGB4, ITGB8, ITPR3, JADE3, JAG1, JAM3, JUND, KANK1, KANSL2, KAT8, KCNJ15, KCNMA1, KCNMB3, KCNN4, KCTD12, KCTD14, KCTD15, KDSR, KIAA0930, KIF15, KIF16B, KIF22, KIF4A, KLF11, KLF13, KLF2, KLF4, KLF5, KLF6, KLF7, KLHDC3, KLHL2, KLHL21, KLRC1, KMO, KMT5B, KPNA4, KRT15, KRT16, KRT17, KRT19, KRT34, KRT5, KRT6A, KRT6B, KRT6C, KRT7, KRT75, KRT8, KRT81, KYNU, L2HGDH, LAGE3, LAMA3, LAMB1, LAMB3, LAMC1, LAMC2, LAPTM5, LARGE1, LARP6, LBH, LCAT, LDHB, LDLRAD4, LGALS1, LHFPL6, LHPP, LHX2, LIF, LIFR, LIMA1, LIMS1, LIN7A, LIPA, LIPG, LLGL2, LMCD1, LMF1, LMNB1, LMO2, LOX, LOXL2, LPCAT1, LPXN, LRIF1, LRIG1, LRP1, LRP12, LRP4, LRRC1, LRRC20, LRRC8B, LRRK1, LSM3, LSM5, LTBP2, LTBP3, LTBR, LUZP1, LY96, LYN, LYRM9, LYSET, MACIR, MACROD1, MAF, MAFF, MAN1C1, MAOA, MAP1B, MAP2K3, MAP2K4, MAP2K6, MAP3K1, MAP3K20, MAP3K5, MAP4, MAP4K4, MAP7D1, MAP7D3, MAPKAPK3, MAPKAPK5, MAPKBP1, MAPRE2, MAPT, MARCKSL1, MAST4, MATCAP2, MATN2, MAZ, MB, MBIP, MBP, MCAM, MCCC1, MCCC2, MCF2, MCF2L, MCFD2, MCM10, MCM5, MCOLN1, MCTP1, MCTP2, MDFIC, MDK, ME2, MECOM, MED13L, MEF2A, MERTK, MET, METTL18, MFGE8, MFN1, MFSD12, MGA, MGAT4A, MGP, MICAL1, MICAL2, MICALL1, MID2, MINK1, MIS18A, MITF, MLF1, MLH3, MLLT11, MLPH, MME, MMP1, MMP14, MMP2, MMP7, MNS1, MNX1, MOAP1, MOCOS, MOK, MORC2, MORC4, MPP1, MPP2, MPPED2, MPRIP, MPZL1, MR1, MRC2, MREG, MRPS30, MRS2, MRTFB, MSH2, MSLN, MSN, MSRA, MSX1, MSX2, MT1E, MT1F, MT1G, MT1H, MT1HL1, MT1X, MT2A, MTARC1, MTARC2, MTF2, MTFR1, MTHFD2, MTMR12, MTMR14, MTMR2, MTMR4, MUC5B, MVP, MXRA7, MYB, MYC, MYCL, MYCN, MYDGF, MYH14, MYLIP, MYLK, MYNN, MYO1B, MYO1E, MYO5C, MYRIP, NAAA, NAB1, NAGA, NAIP, NAT1, NAV2, NAV3, NBEA, NBL1, NCAM2, NCAPG2, NCF2, NCK1, NCOA1, NCOA3, NDC80, NDEL1, NDUFA10, NEBL, NECTIN3, NEFL, NEMP1, NENF, NEO1, NFATC1, NFATC2IP, NHERF1, NINL, NIPAL3, NIPBL, NIPSNAP1, NKAIN1, NKX2-2, NME3, NMNAT2, NNMT, NOD2, NOL11, NOTCH3, NOVA1, NOX5, NPAS2, NPC1, NPDC1, NPEPL1, NPR3, NPRL3, NPTXR, NR3C1, NRG1, NRP2, NRXN3, NT5E, NUAK1, NUCB2, NUDT4, NUP155, NUP210, NXN, NXPE3, NXT2, OASL, OAZ3, ODAM, ODF2, OGFRL1, OGG1, OIP5, OLFM1, OSBPL10, OSBPL3, OSGIN1, OSMR, OVOL2, P2RX4, P2RX5, P3H1, P3H2, P4HA2, PAIP1, PAIP2B, PAK4, PALLD, PALM2AKAP2, PANK3, PANX1, PAOX, PAPOLA, PAPPA, PAQR4, PAQR5, PARP12, PARP2, PARP3, PARP4, PARPBP, PARVA, PASK, PATZ1, PBLD, PBX1, PC, PCBP2, PCBP4, PCCA, PCDH7, PCK2, PCLAF, PCLO, PCMTD2, PCNX2, PCOLCE2, PCP4, PCSK1, PCSK5, PDCD6, PDE3B, PDE4D, PDGFA, PDGFC, PDGFRL, PDHA1, PDHX, PDK3, PDLIM1, PDLIM4, PDLIM7, PDPN, PDS5A, PDS5B, PDXDC1, PDZD8, PDZK1IP1, PDZRN3, PEA15, PELO, PEPD, PER1, PER2, PER3, PERP, PEX1, PEX11A, PF4, PGBD5, PGCKA1, PGF, PGGT1B, PGM1, PGR, PHF20, PHGDH, PHLDA1, PHLDA3, PHLDB1, PHTF2, PI3, PI4K2A, PI4KA, PID1, PIERCE1, PIGA, PIK3C2B, PIK3CD, PIK3R1, PIK3R3, PINK1, PIP5K1B, PITPNC1, PKP2, PKP4, PLA2G4A, PLA2G4C, PLAAT3, PLAC8, PLAGL1, PLAT, PLAU, PLAUR, PLBD1, PLCB1, PLCB4, PLCH1, PLCXD1, PLEC, PLEK2, PLEKHA1, PLEKHA5, PLEKHF2, PLGLB2, PLIN2, PLK3, PLK4, PLOD3, PLPP2, PLS3, PLSCR3, PLSCR4, PLXNA1, PLXNA2, PLXND1, PMAIP1, PMF1, PML, PNMA8A, PNPLA6, POGZ, POLA1, POLA2, POLD3, POLE2, POMGNT1, PON2, POPDC3, PORCN, PPARG, PPAT, PPBP, PPDPF, PPFIA1, PPFIA3, PPFIBP1, PPIP5K2, PPM1A, PPM1E, PPM1H, PPP1R15A, PPP1R3D, PPP1R9A, PPP2R1B, PPP2R5C, PPP2R5E, PPP4R1, PRIM1, PRIM2, PRKAG2, PRKAR2B, PRKCH, PRLR, PRMT2IP, PRNP, PROCR, PRODH, PROS1, PRPF6, PRR14, PRR15L, PRR16, PRR36, PRR7, PRRC2B, PRRG1, PRSS12, PRSS16, PRSS8, PRUNE1, PSCA, PSG5, PSG6, PSG9, PSMB8, PSMD11, PSME3, PSPC1, PTAFR, PTBP2, PTCH1, PTGER3, PTGES, PTGS1, PTGS2, PTHLH, PTK2B, PTN, PTPN14, PTPRE, PTPRG, PTPRM, PTPRR, PTX3, PVR, PXDC1, PXN, PYGB, PYGL, QKI, QPRT, RAB11A, RAB11FIP2, RAB11FIP3, RAB11FIP5, RAB15, RAB17, RAB25, RAB26, RAB32, RAB33B, RAB38, RAB4A, RABGAP1, RABGGTA, RAC2, RAC3, RAD1, RAD51, RAD51C, RAD54B, RAD9A, RAE1, RAI2, RALGAPA1, RALGPS1, RANBP9, RANGRF, RARA, RASA4, RASAL2, RASGRP1, RBBP7, RBFOX2, RBM12, RBM38, RBM4, RBM47, RBMS1, RBMS2, RBMS3, RCBTB2, RECK, RECQL, REEP1, REPS2, REST, RET, REXO2, RFC3, RFC4, RGCC, RGL2, RGS2, RGS20, RHOB, RHOBTB3, RHOG, RHOH, RHOT1, RIBC2, RIMS3, RIN2, RIN3, RIPK4, RIPOR1, RIPPLY3, RLF, RMI1, RMND1, RMND5B, RND3, RNF114, RNF126, RNF130, RNF139, RNF144A, RNF208, RNF41, RNF8, RNFT2, ROBO3, ROR1, RPAP3, RPL39L, RPP25, RPS27L, RPS6KA1, RPS6KA2, RPS6KA5, RRAD, RRAGD, RRAS, RRAS2, RRN3, RRP15, RRP9, RSBN1, RTN1, RTN3, RUNDC3B, RUSC1, RYBP, S100A10, S100A2, S100A3, S100A6, SAA1, SAA4, SACS, SALL2, SAMD4A, SAMD9, SAMSN1, SAP130, SAP18, SAV1, SAXO6, SCAI, SCAPER, SCARB1, SCARB2, SCG5, SCGB2A2, SCHIP1, SCNN1A, SCPEP1, SCUBE2, SCYL3, SDC1, SDC3, SDHAF3, SEC16A, SEC22B, SEC61A2, SEL1L, SEL1L3, SELENBP1, SELENOP, SEMA3A, SEMA4A, SEMA4C, SENP5, SENP6, SEPHS2, SEPTIN10, SEPTIN6, SERPINA1, SERPINB2, SERPINB3, SERPINB4, SERPINB5, SERPINB7, SERPINB8, SERPINE1, SERPINE2, SERTAD3, SESN1, SETD5, SETMAR, SEZ6L2, SFRP1, SFXN3, SGCB, SGK1, SGK3, SH2B3, SH2D2A, SH2D3A, SH3BGR, SH3BGRL3, SH3BP5, SH3GLB1, SH3GLB2, SH3TC1, SH3TC2, SHANK2, SHC1, SHOX2, SHROOM2, SHTN1, SIAH2, SIDT1, SIGIRR, SIGLEC15, SIGMAR1, SIK1, SIK3, SIKE1, SIRPA, SKI, SKIC3, SKIC8, SKP2, SLAMF7, SLC12A4, SLC12A7, SLC16A1, SLC16A3, SLC16A6, SLC16A7, SLC19A1, SLC19A2, SLC1A3, SLC1A4, SLC20A1, SLC22A4, SLC24A3, SLC25A12, SLC25A36, SLC25A37, SLC26A2, SLC29A2, SLC2A10, SLC2A3, SLC2A5, SLC2A9, SLC30A1, SLC31A2, SLC35A1, SLC35A3, SLC35D2, SLC35G2, SLC37A4, SLC38A4, SLC38A7, SLC39A14, SLC39A8, SLC43A3, SLC44A4, SLC50A1, SLC5A6, SLC6A15, SLC6A8, SLC7A11, SLC7A8, SLCO3A1, SLCO4C1, SLFN12, SLK, SLPI, SMARCD2, SMARCD3, SMN1, SMUG1, SMURF1, SMURF2, SNAI2, SNAPC1, SNAPC5, SNCA, SNRNP25, SNX13, SNX7, SOAT1, SOCS1, SOD2, SOX12, SOX13, SOX15, SP100, SP140L, SPA17, SPAG5, SPANXA1, SPART, SPATA2L, SPATS2, SPATS2L, SPDEF, SPEG, SPHK1, SPOCK1, SPRR1B, SPRY2, SPTBN1, SPTLC2, SPTSSA, SRC, SRGN, SRI, SRP54, SRPX, SRPX2, SSBP3, SSH1, SSX2IP, ST18, ST3GAL2, ST3GAL6, ST6GALNAC4, ST6GALNAC5, STAG2, STAT5A, STAT6, STAU2, STEAP1, STEAP3, STIL, STK10, STK17A, STOML1, STON1, STRA6, STX16, SUB1, SUCO, SULT1A1, SULT2B1, SUOX, SUSD5, SUV39H1, SVEP1, SVIL, SYCP2, SYDE1, SYNE2, SYNGR1, SYNJ2, SYNPO, SYT17, TAF11, TAF1A, TAF9B, TAGLN, TAGLN2, TARBP1, TASOR, TAX1BP3, TBC1D12, TBC1D15, TBC1D2, TBC1D30, TBK1, TBL1X, TCEAL1, TCEAL9, TCF4, TCF7L1, TCP11L1, TDG, TEAD1, TENT5C, TES, TESK2, TESMIN, TFAP2C, TFF1, TFF3, TFPI, TFPT, TGFA, TGFB1, TGFB1I1, TGFB2, TGFB3, TGFBI, TGFBR2, TGIF2, TGM2, THBD, THBS1, THEM6, THEMIS2, THNSL1, THOC2, THSD4, THTPA, THUMPD1, TIA1, TIGAR, TIMELESS, TIMP1, TIMP2, TIMP3, TJP2, TJP3, TLCD3A, TLE2, TLN1, TLN2, TLR3, TM4SF1, TM7SF2, TM7SF3, TMBIM1, TMED10, TMEM100, TMEM106C, TMEM135, TMEM158, TMEM160, TMEM186, TMEM254, TMEM268, TMEM38B, TMEM45A, TMEM50A, TMEM97, TMPO, TMPRSS15, TMPRSS2, TMPRSS3, TMSB15A, TMX4, TNC, TNFAIP3, TNFAIP8, TNFRSF10B, TNFRSF10C, TNFRSF12A, TNFRSF21, TNFRSF25, TNFSF12, TNFSF9, TNIP1, TNIP3, TNS2, TNS3, TOB1, TOB2, TOP2B, TOPBP1, TOR1B, TOR4A, TOX3, TP53I11, TP53I3, TP63, TPD52, TPD52L1, TPM1, TPM2, TPM4, TPRA1, TPST1, TRAK1, TRAM2, TRAPPC13, TRAPPC6A, TRAPPC8, TREM1, TRHDE, TRIL, TRIM13, TRIM22, TRIM24, TRIM29, TRIM33, TRIM37, TRIM38, TRIM45, TRIM52, TRIP10, TRPC1, TRPM4, TRPS1, TRPV1, TSFM, TSNAX, TSPAN13, TSPAN15, TSPAN3, TSPAN4, TSPAN7, TSPO, TST, TTC3, TTC39A, TTF1, TUBA4A, TUBB6, TUBD1, TUG1, TUT4, TYW2, UAP1L1, UBE2E3, UBE2W, UBE3A, UBFD1, UBL3, UBR7, UCP2, UGDH, ULBP2, ULK1, UNC13B, UNG, UPF3B, UPP1, UROD, UROS, USB1, USP18, USP32, USP46, USP8, UTP14C, UTP25, UXS1, VAPB, VASH2, VAV3, VCAN, VCL, VEGFC, VIM, VLDLR, VNN1, VPS45, VPS8, VSNL1, VWA1, WDR70, WEE1, WFS1, WIPF1, WLS, WNT4, WNT5A, WTAP, WWC3, WWOX, WWP1, WWTR1, XBP1, XDH, XPNPEP1, YBX2, YBX3, YPEL1, YY1, ZBED2, ZBTB10, ZBTB20, ZBTB35, ZBTB38, ZBTB6, ZEB1, ZER1, ZFP30, ZFYVE16, ZHX2, ZMAT3, ZMYM2, ZMYM5, ZMYM6, ZMYND11, ZNF107, ZNF12, ZNF136, ZNF14, ZNF140, ZNF148, ZNF174, ZNF184, ZNF20, ZNF200, ZNF215, ZNF217, ZNF222, ZNF226, ZNF227, ZNF230, ZNF235, ZNF24, ZNF253, ZNF26, ZNF266, ZNF273, ZNF302, ZNF32, ZNF329, ZNF331, ZNF345, ZNF350, ZNF354A, ZNF365, ZNF43, ZNF443, ZNF45, ZNF451, ZNF467, ZNF468, ZNF532, ZNF614, ZNF652, ZNF682, ZNF688, ZNF75D, ZNF764, ZNF813, ZNF83, ZNF839, ZNF84, ZNF91, ZNF93, ZSCAN16, ZSCAN18, ZSCAN32, ZYX

Column: Table_1.xlsx-score_3-Genes
Caption: Click here for additional data file
Genes (129): ABL1, ADA, ADORA1, ADRA2A, ADRA2B, ADRA2C, ALKBH2, ALKBH3, ANXA1, APBB1IP, AR, ARID1A, ATP1A1, ATP1A2, ATP1A3, ATP1A4, BBOX1, CAMK2A, CAMK2D, CDC42, CHRM1, CHRM2, CHRM3, CLEC4M, CRP, CTNNB1, CYP19A1, DBH, DNM2, DRD2, DRD3, EDA, EGLN1, EGLN2, EGLN3, ESR1, FGF2, FKBP1A, FKBP1B, GABRB3, GLRA3, GNAS, HCN3, HDAC1, HDAC2, HDAC3, HLA-DMB, HMGCR, HTR1A, HTR1B, HTR1D, HTR2A, HTR2B, HTR2C, ICAM1, ID1, IL10, INS, ITGAL, ITGB2, KCNJ1, KCNJ10, KCNJ11, KCNJ12, KCNJ14, KCNJ15, KCNJ8, KDM5C, KDM5D, LCT, LGALS3, LGALS9, LILRB1, LRRK2, LTK, MTOR, NEU2, NFX1, NR3C1, NR3C2, OGFOD1, OGFOD2, P2RY12, P3H1, P3H2, P3H3, P4HA1, P4HTM, PAM, PF4, PGR, PHYH, PLOD1, PLOD2, PLOD3, PRKCA, PRKCD, PRKN, PTGER1, PTGER2, PTGER3, PTGER4, PTGFR, PTGIR, PTGIS, SIRT1, SIX1, SIX4, SLC23A1, SPI1, TIGAR, TMLHE, TOP2A, TP53, TUBA1A, TUBA1B, TUBA1C, TUBA3C, TUBA3D, TUBA3E, TUBA4A, TUBB, TUBB2A, TUBB2B, TUBB3, TUBB4A, TUBB4B, UBE2B, WNT10B
